Paper: PMC4835767
Gene lists read by software from the paper's tables and supplementary files (Rummagene). Names were converted to human gene symbols, whatever the organism studied; row order is not kept.

Column: srep24669.nxml--Gene_symbol
Caption: potential biomarkers, we further analyzed these 63 proteins that were unique to lung cancer (**Table 2**)  List of candidate SEVs’ protein biomarkers for lung cancerNPRL2A1ATA2MAACTACTN1AL3B1ANXA11ANXA1ANXA2ANXA3ANXA5ANXA6ARF1ARHGDIBC3CA167CALL3CATACATDCEACAM1CYTCDPP4EZRIFABP5FOLR1G3PGRANH90B2HIST1H2BAHIST1H4AHPTHPXHS904HSP72HSPA1AHSPA1BHSPA7HV320ILEUITAMKV101LACRTLCN2LDHALKHA4MIFMSLNMSNMUC1ORM1PDIA1PERMPGK1PRDX1PROM1PRR27SCGB2A1SCGB3A1STEA4TALDOTCO1TNFAIP3TPM3
Genes (41): A2M, ACTN1, ANXA1, ANXA11, ANXA2, ANXA3, ANXA5, ANXA6, ARF1, ARHGDIB, C3, CEACAM1, DPP4, FABP5, FOLR1, H2BC1, H4C1, HPX, HSPA1A, HSPA1B, LACRT, LCN2, LDHA, MIF, MRS2, MSLN, MSN, MUC1, NPRL2, ORM1, P4HB, PGK1, PRDX1, PROM1, PRR27, SCGB2A1, SCGB3A1, SERPINA1, SERPINA3, TNFAIP3, TPM3
